Paper: PMC13809736
Gene lists read by software from the paper's tables and supplementary files (Rummagene). Names were converted to human gene symbols, whatever the organism studied; row order is not kept.

Column: GEPI-50-0-s001.docx-5-Gene_Name; GEPI-50-0-s001.docx-5-Ensembl_Gene_ID
Genes (7): APOB NPC1L1 PCSK9 APOE BCL3 ABCG5 LDLR
